Source: Rummagene, which extracts columns of genes from supplementary tables. Genes are given as human symbols even where the study used another organism, and not in the table's order.

Genes (15): CD81, CD9, DCST1, DCST2, FCRL3, FIMP1, IZUMO1, IZUMO1R, IZUMO2, IZUMO3, IZUMO4, SOFU1, SPACA6, TMEM81, TMEM95
Column: elife-93131-supp1.csv--id1; elife-93131-supp1.csv--id2

Paper: PMC11052572
